Paper: PMC11722105
Gene lists read by software from the paper's tables and supplementary files (Rummagene). Names were converted to human gene symbols, whatever the organism studied; row order is not kept.

Column: mmc1.pdf-25-Protein; mmc13.pdf-64-Protein
Genes (20): ANGPT2 ANGPTL3 CES1 CHMP1A DNAJB1 FCGR3B GLO1 GSTA1 GUSB IGFBP3 IL1RN MLN NRP1 PCSK9 PTPRS RBP5 RELT SEMA4D SMPD1 SORD

Column: mmc1.pdf-30-Target_Name; mmc13.pdf-69-Target_Name
Genes (7): ACY1 AKR1C4 CTSZ DEFB1 HMGCS1 PYGL SERPINE1

Column: mmc6.xlsx-Table_S5-Assay
Genes (1238): AARSD1 ABHD14B ABL1 ACAA1 ACAN ACE2 ACOX1 ACP5 ACP6 ACTN4 ACVRL1 ACY1 ADA ADA2 ADAM15 ADAM22 ADAM23 ADAM8 ADAMTS13 ADAMTS15 ADCYAP1R1 ADGRB3 ADGRE2 ADGRE5 ADGRG1 ADGRG2 ADH4 ADM AFP AGER AGR2 AGR3 AGRN AGRP AGXT AHCY AHSP AIF1 AIFM1 AK1 AKR1B1 AKR1C4 AKT1S1 AKT3 ALCAM ALDH1A1 ALDH3A1 ALPP AMBP AMIGO2 AMN AMY2A AMY2B ANG ANGPT1 ANGPT2 ANGPTL1 ANGPTL3 ANGPTL4 ANGPTL7 ANKRD54 ANPEP ANXA10 ANXA11 ANXA3 ANXA4 ANXA5 AOC1 AOC3 APBB1IP APEX1 APLP1 APOH APOM APP APRT AREG ARG1 ARHGAP1 ARHGAP25 ARNT ARSA ARSB ART3 ARTN ASAH2 ASGR1 ATG4A ATOX1 ATP5IF1 ATP5PO ATXN10 AZU1 B4GALT1 BACH1 BAG3 BAG6 BAIAP2 BAMBI BCAM BCAN BGN BID BIN2 BIRC2 BLMH BLVRB BMP4 BMP6 BOC BPIFB1 BRK1 BSG BST1 BST2 BTC BTN2A1 BTN3A2 C1QTNF1 C2 C2CD2L C4BPB CA1 CA11 CA12 CA13 CA2 CA3 CA4 CA5A CA6 CA9 CALB1 CALB2 CAMKK1 CANT1 CAPG CARHSP1 CASP10 CASP2 CASP3 CASP8 CBLIF CBLN4 CCDC80 CCL11 CCL13 CCL14 CCL15 CCL16 CCL17 CCL18 CCL19 CCL2 CCL20 CCL21 CCL22 CCL23 CCL24 CCL25 CCL26 CCL27 CCL28 CCL3 CCL5 CCL7 CCL8 CCN1 CCN2 CCN3 CCN4 CCN5 CCS CCT5 CD109 CD14 CD163 CD177 CD200 CD200R1 CD207 CD209 CD22 CD244 CD27 CD274 CD28 CD2AP CD300C CD300E CD300LF CD300LG CD33 CD34 CD38 CD4 CD40LG CD46 CD48 CD5 CD55 CD58 CD59 CD6 CD63 CD69 CD70 CD74 CD79B CD83 CD84 CD8A CD93 CD99L2 CDC37 CDCP1 CDH1 CDH15 CDH17 CDH2 CDH3 CDH5 CDH6 CDHR1 CDHR5 CDKN1A CDKN2D CDNF CDON CDSN CEACAM21 CEACAM3 CEACAM8 CEBPB CEP20 CEP43 CERT1 CES1 CES3 CETN2 CFC1 CGA CGREF1 CHAC2 CHEK2 CHGB CHI3L1 CHIT1 CHL1 CHMP1A CHRDL1 CHRDL2 CKAP4 CLC CLEC10A CLEC11A CLEC1A CLEC1B CLEC4A CLEC4C CLEC4D CLEC4G CLEC6A CLEC7A CLMP CLPP CLPS CLSTN1 CLSTN2 CLTA CLUL1 CNDP1 CNPY4 CNTN1 CNTN2 CNTN3 CNTN4 CNTN5 CNTNAP2 COL18A1 COL1A1 COL6A3 COL9A1 COLEC12 COMP COMT COPE COX5B CPA1 CPA2 CPB1 CPE CPM CPPED1 CPVL CPXM1 CR2 CRACR2A CRADD CREG1 CRH CRHBP CRIM1 CRIP2 CRIPTO CRISP2 CRKL CRLF1 CRNN CRTAC1 CRTAM CSF1 CSF2RA CSF3 CST3 CST5 CST6 CST7 CSTB CTF1 CTRB1 CTRC CTSB CTSC CTSF CTSH CTSO CTSS CTSV CTSZ CX3CL1 CXADR CXCL1 CXCL10 CXCL11 CXCL12 CXCL13 CXCL14 CXCL16 CXCL17 CXCL3 CXCL5 CXCL6 CXCL8 CXCL9 DAB2 DAG1 DAPP1 DARS1 DBI DBNL DCN DCTN2 DCTN6 DCTPP1 DCXR DDAH1 DDC DDR1 DECR1 DFFA DIABLO DKK1 DKK3 DKK4 DKKL1 DLK1 DLL1 DNAJA2 DNAJB1 DNAJB8 DNER DNPH1 DOK2 DPEP1 DPEP2 DPP10 DPP4 DPP6 DPP7 DPT DPY30 DRAXIN DSC2 DSG2 DSG3 DSG4 DUSP3 EBAG9 ECE1 EDA2R EDAR EDIL3 EFEMP1 EFNA1 EFNA4 EGF EGFR EGLN1 EIF4B EIF4EBP1 EIF4G1 EIF5A ENAH ENG ENO1 ENO2 ENPP2 ENPP5 ENPP7 ENTPD2 ENTPD5 ENTPD6 EPHA1 EPHA10 EPHA2 EPHB4 EPHB6 EPHX2 EPO EPS8L2 ERBB2 ERBB3 ERBB4 EREG ERP44 ESAM ESM1 EZR F11R F3 F7 F9 FABP1 FABP2 FABP4 FABP5 FABP6 FABP9 FADD FAM3B FAM3C FAP FAS FASLG FBP1 FCAR FCER2 FCGR2A FCGR2B FCGR3B FCN2 FCRL1 FCRL2 FCRL3 FCRL5 FCRL6 FCRLB FEN1 FETUB FGF19 FGF2 FGF23 FGF5 FGFBP1 FGFR2 FGR FHIT FIS1 FKBP1B FKBP4 FKBP5 FKBP7 FLI1 FLRT2 FLT1 FLT3 FLT3LG FLT4 FMR1 FOLR1 FOLR2 FOLR3 FOXO1 FOXO3 FRZB FST FSTL3 FUCA1 FURIN FUT8 FXN GAL GALNT10 GALNT2 GALNT3 GAS6 GBP2 GCG GCNT1 GDF15 GDF2 GDNF GFAP GFER GFRA1 GFRA2 GFRA3 GGA1 GGH GGT5 GH1 GH2 GHRL GKN1 GLO1 GLRX GLT8D2 GMPR GNE GNLY GOLM2 GP1BA GP6 GPC1 GPC5 GPNMB GPR37 GRAP2 GRK5 GRN GRPEL1 GSTA1 GSTA3 GSTP1 GUSB GZMA GZMB GZMH HAGH HAO1 HARS1 HAVCR1 HAVCR2 HBEGF HBQ1 HCLS1 HDGF HEBP1 HEXIM1 HGF HGS HK2 HMBS HMOX1 HMOX2 HNMT HNRNPK HPCAL1 HPGDS HS3ST3B1 HS6ST1 HSD11B1 HSP90B1 HSPA1A HSPB1 HSPB6 HSPG2 HTRA2 HYAL1 HYOU1 ICA1 ICAM1 ICAM2 ICAM3 ICAM4 ICAM5 ICOSLG IDI2 IDS IDUA IFNG IFNGR1 IFNGR2 IFNL1 IFNLR1 IGF1R IGF2R IGFBP1 IGFBP2 IGFBP3 IGFBP4 IGFBP6 IGFBP7 IGFBPL1 IGSF3 IGSF8 IKBKG IL10 IL10RA IL10RB IL11 IL12B IL12RB1 IL13 IL13RA1 IL15 IL15RA IL16 IL17A IL17C IL17D IL17F IL17RA IL17RB IL18 IL18BP IL18R1 IL18RAP IL19 IL1A IL1B IL1R1 IL1R2 IL1RAP IL1RN IL2 IL20 IL20RA IL22RA1 IL24 IL2RA IL2RB IL32 IL33R IL34 IL36R IL3RA IL4 IL4R IL5 IL5RA IL6 IL6R IL6ST IL7 IL7R ILKAP IMPA1 ING1 INHBC IRAG2 IRAK4 ISLR2 ISM1 ITGA11 ITGA5 ITGA6 ITGAM ITGB1 ITGB1BP2 ITGB2 ITGB5 ITGB6 ITGB7 ITM2A IVD JAM2 JCHAIN JUN KAZALD1 KDR KEL KIFBP KIR2DL3 KIR3DL1 KIRREL2 KIT KITLG KLB KLK10 KLK11 KLK12 KLK13 KLK14 KLK4 KLK6 KLK8 KLRB1 KRT14 KRT18 KRT19 KRT5 KYAT1 KYNU L1CAM LACTB2 LAG3 LAIR1 LAIR2 LAMA4 LAP3 LAT LAT2 LAYN LBP LCN2 LDLR LEFTY2 LEP LEPR LGALS1 LGALS3 LGALS4 LGALS8 LGALS9 LGMN LHB LIF LIFR LILRA2 LILRA5 LILRB1 LILRB2 LILRB4 LILRB5 LPCAT2 LPL LPO LRIG1 LRP1 LRP11 LRPAP1 LRRC25 LRRN1 LSM1 LSP1 LTA LTA4H LTBR LTO1 LXN LY6D LY75 LY9 LYN LYPD1 LYPD3 LYPD8 MAD1L1 MAEA MAGED1 MANF MANSC1 MAP2K6 MAP4K5 MAPK9 MAPT MARCO MASP1 MATN2 MATN3 MAX MB MCAM MDGA1 MDK MEGF10 MEPE MERTK MESD MET METAP1 METAP1D METAP2 MFAP3 MFAP5 MFGE8 MGMT MIA MIF MILR1 MITD1 MLN MME MMP1 MMP10 MMP12 MMP13 MMP3 MMP7 MMP8 MMP9 MNDA MOG MPI MPIG6B MPO MSLN MSMB MSR1 MSRA MSTN MUC16 MVK MYOC MZB1 NAAA NADK NAMPT NBL1 NCAM1 NCAM2 NCAN NCF2 NCK2 NCR1 NDRG1 NECTIN2 NECTIN4 NEFL NELL1 NELL2 NFASC NFATC1 NFKBIE NGF NID1 NID2 NMNAT1 NOS3 NOTCH1 NOTCH3 NPDC1 NPM1 NPPB NPPC NPTN NPTX1 NPTXR NPY NRCAM NRP1 NRP2 NSFL1C NT5C3A NT5E NTF3 NTF4 NTRK2 NTRK3 NUB1 NUCB2 NUDC NUDT2 NUDT5 NXPH1 OBP2B OGFR OGN OLR1 OMD OMG OPTC OSCAR OSM OSMR OXT P4HB PADI2 PADI4 PAEP PAK4 PAM PAPPA PARK7 PARP1 PCDH1 PCDH17 PCOLCE PCSK9 PDCD1 PDCD1LG2 PDCD5 PDCD6 PDGFA PDGFB PDGFC PDGFRA PDGFRB PDP1 PEAR1 PEBP1 PECAM1 PFDN2 PGF PGLYRP1 PHOSPHO1 PI3 PIGR PIK3AP1 PIK3IP1 PILRA PKLR PLA2G10 PLA2G1B PLA2G2A PLA2G4A PLA2G7 PLAT PLAU PLAUR PLIN3 PLPBP PLTP PLXDC1 PLXNA4 PLXNB2 PLXNB3 PMVK PNLIPRP2 PNPT1 PODXL2 POLR2F PON2 PPCDC PPIB PPM1A PPME1 PPP1R2 PPP1R9B PPP3R1 PPY PQBP1 PRCP PRDX1 PRDX3 PRDX5 PRDX6 PRKAR1A PRKCQ PRKRA PRL PROC PROK1 PRSS2 PRSS27 PRSS8 PRTFDC1 PRTG PRTN3 PSG1 PSIP1 PSMA1 PSMD9 PSME1 PSME2 PSMG3 PSPN PTEN PTGDS PTH1R PTK7 PTN PTPN1 PTPN6 PTPRS PTS PTX3 PVR QDPR QPCT RAB37 RAB6A RAB6B RABEPK RABGAP1L RAD23B RANGAP1 RARRES1 RARRES2 RASA1 RASSF2 RBKS RBP2 RBP5 REG1A REG1B REG3A REG4 RELT REN RET RETN RGMA RGMB RGS8 RHOC RIGI RILP RNASE3 RNASET2 RNF41 ROBO1 ROBO2 ROR1 RP2 RRM2 RRM2B RSPO1 RSPO3 RTN4R RUVBL1 RWDD1 S100A11 S100A12 S100A16 S100A4 S100P SCARA5 SCARB1 SCARB2 SCARF1 SCARF2 SCG3 SCGN SCLY SCP2 SELE SELP SELPLG SEMA4C SEMA4D SEMA7A SERPINA11 SERPINA12 SERPINA9 SERPINB1 SERPINB5 SERPINB8 SERPINB9 SERPINE1 SETMAR SEZ6L SEZ6L2 SF3B4 SFRP1 SFTPD SH2B3 SH2D1A SHMT1 SIAE SIGLEC1 SIGLEC15 SIGLEC5 SIGLEC6 SIGLEC7 SIGLEC9 SIRPA SIRPB1 SIRT2 SIRT5 SIT1 SLAMF1 SLAMF6 SLAMF7 SLAMF8 SLIT2 SLITRK2 SLITRK6 SMAD1 SMAD5 SMOC1 SMOC2 SMPD1 SMPDL3A SNAP23 SNAP29 SNCG SOD1 SOD2 SORCS2 SORD SORT1 SOST SPARC SPARCL1 SPINK1 SPINK4 SPINK5 SPINK6 SPINT1 SPINT2 SPOCK1 SPON1 SPON2 SPP1 SRC SRP14 SRPK2 SSB ST3GAL1 ST6GAL1 STAMBP STAT5B STC1 STC2 STIP1 STK24 STK4 STX4 STX6 STX8 SUGT1 SULT1A1 SULT2A1 SUMF2 SUSD1 TACC3 TACSTD2 TAFA5 TANK TARBP2 TBC1D5 TBCB TBCC TCL1A TCL1B TCN2 TEK TFF1 TFF2 TFF3 TFPI TFPI2 TFRC TGFB1 TGFBI TGFBR2 TGFBR3 TGM2 THBS2 THBS4 THOP1 THPO THY1 TIA1 TIE1 TIGAR TIMP1 TIMP3 TIMP4 TINAGL1 TLR3 TMPRSS15 TMPRSS5 TNC TNF TNFAIP8 TNFRSF10A TNFRSF10B TNFRSF11A TNFRSF11B TNFRSF12A TNFRSF13B TNFRSF13C TNFRSF14 TNFRSF19 TNFRSF1A TNFRSF1B TNFRSF21 TNFRSF4 TNFRSF6B TNFRSF8 TNFRSF9 TNFSF10 TNFSF11 TNFSF12 TNFSF13B TNFSF14 TNNI3 TNR TNXB TP53 TPMT TPP1 TPPP3 TPSAB1 TPT1 TREM2 TREML2 TRIAP1 TRIM21 TRIM5 TSLP TST TXLNA TXNDC15 TXNDC5 TXNRD1 TYMP TYRO3 UBAC1 ULBP2 UMOD USO1 USP8 UXS1 VASN VAT1 VCAM1 VCAN VEGFA VEGFC VEGFD VIM VNN2 VPS53 VSIG4 VSIR VSTM1 VSTM2L VTA1 VWA1 VWC2 VWF WARS1 WAS WFDC2 WFIKKN1 WFIKKN2 WIF1 WWP2 XCL1 XG XRCC4 YES1 ZBTB16

Column: mmc8.xlsx-Table_S8-EntrezGeneSymbol
Genes (198): ACAA1 ACAT1 ACBD4 ACO1 ACY1 ADH1A ADH4 AFM AGRN AKR1C3 AKR1C4 AKR1D1 AKR7A3 ALDH1A1 ALDH2 ALDOB ALDOC AMY2B ANTXR1 ANTXR2 APLP1 APOD APOF APOM ARFGAP1 ARL15 ART3 ASGR1 ASL BOC BTD CADM2 CCDC126 CD248 CD300LG CDA CDCP1 CDH1 CDK5RAP3 CDNF CES1 CFD CHAD CHKB CHRDL1 CHST9 CLEC3B CNN1 CNTFR COL11A2 COLEC11 COPS2 CPM CREG1 CRELD1 CRP CRYZL1 CTSA CTSZ CXCL12 DCUN1D1 DCUN1D5 DCXR DEFB1 DNAJB9 DNPH1 DSG2 EGFR EHMT2 ENO3 ENPP7 ESPN F9 FAH FAM177A1 FBLN7 FBP1 FCGR3B FTO FURIN GAA GALE GAS2 GCHFR GDF15 GEM GHR GLTPD2 GLUD1 GLUL GP1BA GPD1 GRHPR GSS GSTA1 GSTA2 GUSB HEXB HGD HIPK3 HMGCS1 HNMT HSPA1A HSPA1B HSPA8 HTRA1 IGF1 IGFBP2 IGFBP4 IGFBP5 IHH IL1R2 IL1RAP IL1RN INHBA INHBC ITIH1 KIT KITLG KYNU LEAP2 LMAN2 MAT1A ME1 MET MFGE8 MGAT5 MSR1 MXRA8 NAB1 NCAM1 NEU1 NFASC OLFML3 OMD OTC OXT PC PCBD1 PCOLCE2 PDE4C PDXK PHGDH PIGR PIPOX PKLR PLAT PLOD2 POP7 POR PPM1G PPP1R10 PRCP PSAT1 PSPH PTGR1 PTPRD PTPRS PTPRU PYGL QDPR QSOX1 RAB26 RBP5 RET RP2 SCLY SDF2L1 SELE SERPINE1 SERPINF1 SHBG SIGLEC12 SLC35G2 SLITRK3 SMPDL3A SORD SPSB1 ST6GALNAC6 STARD10 SULT2A1 TCP11L1 THBS2 TIMM13 TINAGL1 TMCC3 TNC TNFSF12 TP53I11 TREM2 TTC36 UAP1 UBE2G2 UGDH UGP2 VOPP1 VTN WNT5A

Column: mmc9.xlsx-Table_S9-Target_Name; mmc10.xlsx-Table_S10-Target_Name
Genes (17): CDA CTSZ DEFB1 ENO3 FABP4 HMGCS1 HSPA1A HSPA1B IGFBP2 IRS1 IRS2 ME1 PPARA PPARG PYGL SERPINE1 SHBG

Column: mmc11.xlsx-Table_S11-Target_Name
Genes (5): ACY1 AKR1C1 AKR1C4 IRS1 IRS2
